Paper: PMC7724034
Source: Rummagene, which extracts columns of genes from supplementary tables. Genes are given as human symbols even where the study used another organism, and not in the table's order.

Column: fmed-07-606461.nxml--Gene_name
Caption: The psoriasis lesion samples showed decreased expression of BTK and TNFRSF1B compared to controls (**Table 1**)  Adjusted P-values demonstrate significant differences in hub gene expression levels between groups in each datasetBTKCD86ITGALIL10RASPI1TLR1TNFRSF1B
Genes (7): CD86, SPI1, BTK, TLR1, IL10RA, ITGAL, TNFRSF1B
